Gene lists read by software from the paper's tables and supplementary files (Rummagene). Names were converted to human gene symbols, whatever the organism studied; row order is not kept.

Genes (49): ACE2, ANXA10, APOBEC3D, APOL2, APOL3, BCL2L14, BST2, C1S, C4B, CFAP298-TCP10L, CMPK2, CSF1, CTSS, CYP1B1, DGKG, DNAJA1, DUS4L-BCAP29, EDNRA, ETV7, GIMAP2, HAPLN3, HLA-DMB, HLA-DRA, HSD17B2, IFIT3, IL6, IRF1, PAK3, PARP14, PARP9, PLSCR4, PMAIP1, PRDM1, PSMA4, RGS7, SAMD9L, SECTM1, TAP1, TENT5C, TMEFF1, TMEM140, TNFRSF1B, TRIM22, TRIM69, UTP14C, WARS1, XAF1, ZNF114, ZNF814
Column: SupplementaryTableS1.pdf-1-IRF9

Genes (51): ACOT4, ADAMTS6, ANXA2R, APOL1, APOL6, CASP1, CCL2, CD74, CEACAM6, CETN3, CHMP5, CIBAR1, DNAJB4, DTX3L, EPSTI1, GNG10, GRAMD2B, HELB, HLA-DPA1, HS3ST3A1, HSP90AA1, HSPA1A, HSPA1B, HSPA6, IFI16, IFIH1, IFIT2, IFIT5, IL15, IL33R, INPP1, JAK2, LIPT1, NMI, NOCT, NUDCD1, POLR2K, PSMA3, RIPK2, RPS24, RSAD2, SAMHD1, SOCS3, SP110, TICAM2, TOP1, TXNDC9, U2AF1, UGT1A3, UQCRHL, ZC3HAV1
Column: SupplementaryTableS1.pdf-2-DDX58

Genes (52): C1R, COX7B, CPNE8, CYP1A1, DDX60, DNAJB9, DYNLT3, EID2, EXOC6, GEMIN2, GPHRB, HAT1, HSPH1, IFI44, IL15RA, IL1A, IMPA1, KIF18A, KRT75, MIX23, MPHOSPH6, MRPL13, NAMPT, NBN, NKX3-1, NOC3L, NSA2, NUP35, OAS2, OIP5, P2RY6, PLA2G4A, RAB23, RBMXL1, RPAP3, RPL26, RSL24D1, RTP4, SCYL3, SERPINB2, SLC2A3, SMN2, STX11, TEX30, TGDS, THAP1, TIA1, TNFSF10, TXNRD1, UBE2L6, UGT1A4, ZUP1
Column: SupplementaryTableS1.pdf-3-SNRPE

Genes (56): ABCG2, ANAPC10, ATF3, BLZF1, C1D, CCDC68, CCDC90B, CD55, CDKN3, COPS4, COQ10B, DNAJA4, DUSP1, DYRK4, EIF3E, EMC2, FERMT2, FERRY3, GBP6, GCLM, HMMR, HMOX1, HSPA8, IFT57, KYAT3, LACTB, LINS1, MLF1, MRPL1, MSRB1, MX1, OAS1, OSTC, OSTM1, PDP1, PLIN2, PNPT1, PSMA2, RAB18, RALA, RPL7, RPS3A, RPS7, SCFD1, SF3B6, SLFN11, SNAPC1, SNX2, SOCS1, SP100, SP140L, TATDN1, TMEM126A, TRIM21, TRMT11, ZFAND1
Column: SupplementaryTableS1.pdf-4-BCL6

Genes (54): ABRAXAS1, ACTR10, ANXA1, ANXA3, ATG5, BACH1, BRIX1, CAPZA2, CASP7, CIRSR, COX7C, CTNNAL1, CUL2, CWC27, DAPP1, DNAJC2, DNTTIP2, DPM1, EIF2S2, FAM117B, FAS, GCH1, HIBCH, HIF1A, HSPE1, IRF2, KLF4, KLHDC7B, LAP3, MCUB, MITD1, NAE1, NFE2L2, NOP58, NUB1, OSGIN2, PDCD10, PIR, PPA1, PRDX3, PRR5-ARHGAP8, PSMD14, PUM3, RPF1, RSRC1, SMARCA5, SPTLC3, TAX1BP1, TRIM5, UBA6, UGDH, VSNL1, ZNF267, ZNF277
Column: SupplementaryTableS1.pdf-5-USP16

Genes (55): AHNAK2, AOC1, ARSI, ATP5F1E, ATP6V1B1, B2M, CCDC88B, CDC42EP2, CEBPA, CELSR3, CFH, CKB, COPB1, COPS2, DUSP9, EPHB3, ERAP2, EVPLL, FAT2, HES2, HMCN2, ITGB3BP, JPH2, KCNN4, KIAA0513, KRT15, KRT19, LYN, ME1, MIEF2, MMAA, NBPF19, NOTCH3, PAQR7, PARD6A, RASA4, RBBP8NL, RIPK4, RNF19B, RUNDC3A, SLC27A5, SOD2, SREBF1, SSB, ST6GALNAC1, TENT5B, TGM1, THEM6, TINCR, TMEM141, TPT1, UACA, UPK3B, USH1G, VILL
Column: SupplementaryTableS1.pdf-6-ZFP36

Genes (48): ABCF2-H2BK1, ANKRD2, AQP10, BARX2, BCL2L2-PABPN1, BGN, BMF, CALML5, CFD, CIDEB, COL5A3, COL9A2, ENTPD8, FGF1, FLG, FOXJ1, FOXN1, GDPD2, GGT6, HS3ST6, JMJD7, KCNK7, KRT79, LOXL4, LY6G6C, MAB21L4, MMP13, MSANTD3-TMEFF1, MUC16, NOTCH2NLC, NRG2, PCDHGB1, PIK3IP1, PRODH, PRRX2, PRSS36, PSAPL1, PTGES3L-AARSD1, RASGRP2, RNF225, SACK1E, TEN1, TJP3, TMEM265, TPPP3, VPS37D, WFDC5, ZBED6
Column: SupplementaryTableS1.pdf-7-EXOC3L4

Paper: PMC11703395
